Paper: PMC12662635
Source: Rummagene, which extracts columns of genes from supplementary tables. Genes are given as human symbols even where the study used another organism, and not in the table's order.

Column: v1.xml-Table_3-Gene_symbol
Genes (40): ACAT2, ADORA1, BGN, DKK1, DLL1, DNMT3B, DTNA, EYA1, FRZB, FST, GBX2, GUCY1A1, HAS2, HES3, HOXC10, ID2, INSIG1, KCNK10, KCNQ5, MAGI1, MAP2, MEIS1, MEOX1, MXRA5, MYBL1, NEFL, NRCAM, ONECUT1, PAX3, PCDH8, PDGFRA, PLD5, PTPRB, RDH10, RIPPLY1, RSPO3, TBX3, TBX6, TGFBI, TXNIP

Column: v1.xml-Table_4-Gene_symbol
Genes (40): ADORA1, CYP26A1, DES, DKK1, DLL3, EMB, EYA1, FGD4, FZD3, GDF10, GPC4, GRIA1, JUN, KCNK10, KCNQ5, KITLG, LIX1, LRP2, MAP6, MEOX1, MXRA8, NEUROG2, NR2F2, NTN4, NTS, OLIG3, ONECUT1, PAX3, PDGFRA, PRMT8, RHOC, RIPPLY1, SFRP2, SLC22A23, SNAI1, TBX3, TBX6, TGFB1, TTR, UBL3
